Paper: PMC6899929
Source: Rummagene, which extracts columns of genes from supplementary tables. Genes are given as human symbols even where the study used another organism, and not in the table's order.

Column: JPN-103-1694.nxml--Genes; JPN-103-1694-s001.docx-1-Gene
Caption: There was not significant treatment × day interaction for CLDN**1**  Overall least mean squares values for expression of genes analyzed in rumen epithelium papillae of Jersey steers from forage to grain treatment and from grain to forage treatmentF‐to‐GACADSBACAT1AKT3CLDN1CLDN4CPT1ADSG1EGFREREGHMGCLHMGCS2IGFBP5IRS1LDHANQO1PFKLSLC14A1
Genes (17): EGFR, NQO1, DSG1, IGFBP5, AKT3, LDHA, SLC14A1, IRS1, ACADSB, PFKL, CLDN4, CLDN1, HMGCS2, EREG, ACAT1, HMGCL, CPT1A

Column: JPN-103-1694-s001.docx-0-Gene
Caption: and ordered from Integrated DNA Technologies (https://www.idtdna.com). Primer's information can be found in Table **S1**  Click here for additional data file
Genes (19): IGFBP5, IRS1, GAPDH, PFKL, CPT1A, NQO1, AKT3, SLC14A1, UXT, CLDN1, DSG1, ACAT1, CLDN4, HMGCL, EREG, LDHA, ACADSB, EGFR, HMGCS2

Column: JPN-103-1694-s001.docx-2-Gene
Caption: and ordered from Integrated DNA Technologies (https://www.idtdna.com). Primer's information can be found in Table **S1**  Click here for additional data file
Genes (18): NQO1, GAPDH, EGFR, ACAT1, AKT3, UXT, HMGCL, PFKL, CPT1A, ACADSB, CLDN4, EREG, CLDN1, HMGCS2, IGFBP5, LDHA, SLC14A1, DSG1
